Gene lists read by software from the paper's tables and supplementary files (Rummagene). Names were converted to human gene symbols, whatever the organism studied; row order is not kept.

Genes (5): ABCG8 APOA2 APOB GNMT RDH5
Column: 12864_2023_9688_MOESM3_ESM.xlsx-IPA_Diseases_And_Functions-Molecules
Caption: all diseases and functions categories and the genes involved is included in Supplementary Table **3**  Additional file 3: Table S3: Ingenuity Pathway Analysis (IPA) Diseases and Functions

Genes (8): AGT APOA2 APOB ASAH2 CCKAR HMGCR NPC1L1 SDR16C5
Column: 12864_2023_9688_MOESM3_ESM.xlsx-IPA_Diseases_And_Functions-Unnamed_10
Caption: all diseases and functions categories and the genes involved is included in Supplementary Table **3**  Additional file 3: Table S3: Ingenuity Pathway Analysis (IPA) Diseases and Functions

Genes (11): ALDH8A1 APOA2 APOB APOC2 CCKAR CFP CREB1 GNMT LCAT PPARA TTR
Column: 12864_2023_9688_MOESM3_ESM.xlsx-IPA_Diseases_And_Functions-Unnamed_11
Caption: all diseases and functions categories and the genes involved is included in Supplementary Table **3**  Additional file 3: Table S3: Ingenuity Pathway Analysis (IPA) Diseases and Functions

Genes (10): APOA2 APOB APOC2 APOC4 CCKAR CES3 ELOVL5 F2 GC NPC1L1
Column: 12864_2023_9688_MOESM3_ESM.xlsx-IPA_Diseases_And_Functions-Unnamed_12
Caption: all diseases and functions categories and the genes involved is included in Supplementary Table **3**  Additional file 3: Table S3: Ingenuity Pathway Analysis (IPA) Diseases and Functions

Genes (8): APOB APOC2 APOC4 APOF F2 GNMT HMGCR PPARA
Column: 12864_2023_9688_MOESM3_ESM.xlsx-IPA_Diseases_And_Functions-Unnamed_13
Caption: all diseases and functions categories and the genes involved is included in Supplementary Table **3**  Additional file 3: Table S3: Ingenuity Pathway Analysis (IPA) Diseases and Functions

Genes (9): APOC2 APOC4 APOF APOM CCKAR CREB1 GNMT LCAT NPC1L1
Column: 12864_2023_9688_MOESM3_ESM.xlsx-IPA_Diseases_And_Functions-Unnamed_14
Caption: all diseases and functions categories and the genes involved is included in Supplementary Table **3**  Additional file 3: Table S3: Ingenuity Pathway Analysis (IPA) Diseases and Functions

Genes (10): APOF APOM CES3 CFAP92 CP F2 GC GYS2 NPC1L1 PPARA
Column: 12864_2023_9688_MOESM3_ESM.xlsx-IPA_Diseases_And_Functions-Unnamed_15
Caption: all diseases and functions categories and the genes involved is included in Supplementary Table **3**  Additional file 3: Table S3: Ingenuity Pathway Analysis (IPA) Diseases and Functions

Genes (8): APOM ASAH2 CES3 F2 HMGCR PLA2G12B PPARA TTR
Column: 12864_2023_9688_MOESM3_ESM.xlsx-IPA_Diseases_And_Functions-Unnamed_16
Caption: all diseases and functions categories and the genes involved is included in Supplementary Table **3**  Additional file 3: Table S3: Ingenuity Pathway Analysis (IPA) Diseases and Functions

Genes (9): ASAH2 CACNA1B CREB1 F2 GABRA1 GC KL LCAT PPARA
Column: 12864_2023_9688_MOESM3_ESM.xlsx-IPA_Diseases_And_Functions-Unnamed_17
Caption: all diseases and functions categories and the genes involved is included in Supplementary Table **3**  Additional file 3: Table S3: Ingenuity Pathway Analysis (IPA) Diseases and Functions

Genes (9): CD59 DECR1 ELOVL5 GNMT LCAT MAP2K1 NPC1L1 PPARA TRH
Column: 12864_2023_9688_MOESM3_ESM.xlsx-IPA_Diseases_And_Functions-Unnamed_18
Caption: all diseases and functions categories and the genes involved is included in Supplementary Table **3**  Additional file 3: Table S3: Ingenuity Pathway Analysis (IPA) Diseases and Functions

Genes (8): CFB F2 HMGCR NME4 NPC1L1 PLG PPARA TRH
Column: 12864_2023_9688_MOESM3_ESM.xlsx-IPA_Diseases_And_Functions-Unnamed_19
Caption: all diseases and functions categories and the genes involved is included in Supplementary Table **3**  Additional file 3: Table S3: Ingenuity Pathway Analysis (IPA) Diseases and Functions

Genes (7): ELOVL5 FADS2 LCAT NPC1L1 PLA2G12B PLG PPARA
Column: 12864_2023_9688_MOESM3_ESM.xlsx-IPA_Diseases_And_Functions-Unnamed_20
Caption: all diseases and functions categories and the genes involved is included in Supplementary Table **3**  Additional file 3: Table S3: Ingenuity Pathway Analysis (IPA) Diseases and Functions

Genes (6): F2 FAR1 NOS1 PPARA RDH5 SHBG
Column: 12864_2023_9688_MOESM3_ESM.xlsx-IPA_Diseases_And_Functions-Unnamed_21
Caption: all diseases and functions categories and the genes involved is included in Supplementary Table **3**  Additional file 3: Table S3: Ingenuity Pathway Analysis (IPA) Diseases and Functions

Genes (5): FADS2 GC GK NPC1L1 SHBG
Column: 12864_2023_9688_MOESM3_ESM.xlsx-IPA_Diseases_And_Functions-Unnamed_22
Caption: all diseases and functions categories and the genes involved is included in Supplementary Table **3**  Additional file 3: Table S3: Ingenuity Pathway Analysis (IPA) Diseases and Functions

Genes (6): GC GYS2 HACL1 PPARA TRH WNT10B
Column: 12864_2023_9688_MOESM3_ESM.xlsx-IPA_Diseases_And_Functions-Unnamed_23
Caption: all diseases and functions categories and the genes involved is included in Supplementary Table **3**  Additional file 3: Table S3: Ingenuity Pathway Analysis (IPA) Diseases and Functions

Paper: PMC10537910
